Gene lists read by software from the paper's tables and supplementary files (Rummagene). Names were converted to human gene symbols, whatever the organism studied; row order is not kept.

Genes (262): ABCA12, ACKR3, ACTB, ADAMTS1, ADAMTS9, ADM, ADM5, ADRB2, AK5, AKAP13, AMOTL2, ANK3, ANKRD1, ARHGAP30, ATF3, B3GALT5, BAAT, BCL10, BHLHE40, BIRC3, BMP2, BTG2, C2orf15, CAVIN2, CCDC85B, CCL2, CCN1, CCN2, CD274, CD83, CDH4, CDKN1A, CEBPD, CHAC1, CISH, CLCF1, CLSTN2, CSF1, CSF2, CSRNP1, CTSS, CXCL1, CXCL16, CXCL2, CXCL8, CYP27B1, CYP4F11, DDIT3, DDIT4, DIRAS2, DLX2, DNAJB1, DOCK11, DPP4, DUSP1, DUSP2, DUSP4, DUSP5, DUSP6, DUSP8, EDN1, EEF1A1, EGR1, EGR2, EGR3, EIF4A1, ELF3, ENC1, EPHA1, EPHA2, ERAP2, ERRFI1, ETV1, F3, FAM156A, FARS2, FOS, FOSB, FOSL1, FOXA1, FUT1, G0S2, GADD45A, GADD45B, GAPDH, GASK1B, GBP1, GDF15, GDNF, GLDC, GPR3, GPR37, GTF2H2C, HBEGF, HDDC3, HDIP1, HES1, HEY1, HIVEP1, HMCN1, HMGA1, HSD17B14, HSPA12A, ICAM1, ID4, IER2, IER3, IER5, IER5L, IFNLR1, IL11, IL6, INHBA, INPP5D, IQCN, IRF1, IRF2BPL, ITPKB, ITPRIP, JAG1, JUN, JUNB, KLF10, KLF2, KLF4, KLF6, KRTAP2-3, KRTAP2-4, LIF, LOC102724159, LOC102724428, LOXL4, LSAMP, LTB, MAFF, MAP3K5, MAP3K9, MCL1, MDM2, MED12L, MEF2C, MEOX1, MIDN, MSS51, MTURN, MYADM, MYC, MYEOV, NALCN, NEDD9, NEFL, NFKBIA, NFKBIZ, NGF, NOCT, NOG, NPIPA9, NR4A1, NT5E, NTF3, NUAK2, OAS1, OBSCN, PAMR1, PAPLN, PAQR5, PARD6B, PATL2, PDGFB, PDZK1, PER1, PHLDA1, PIM1, PIM3, PLAU, PLK2, PLK3, PMAIP1, PPP1R15A, PPP1R15B, PPP1R3B, PRAME, PRR14L, PSMA2, PTGER4, PTGS2, PTHLH, RASD1, RASGRF2, RASSF6, RBP1, RELB, RGS3, RHOB, RND3, RNF43, RPL23A, RPLP1, RPS2, RRAD, RSKR, SAA1, SAT1, SCAND3, SERPINE1, SERTAD1, SERTAD2, SERTAD3, SGK1, SGPP2, SHISA2, SIPA1L2, SLC1A1, SLC25A25, SNAI2, SNX22, SNX32, SOCS3, SOWAHC, SOX17, SOX4, SOX9, SPRED3, SPRY2, SPRY4, SPTSSA, SRF, SRGN, STIMATE, STRA6, SULF2, SYNE1, TCIM, TET3, TGFA, THOC6, TLL1, TM4SF1, TNF, TNFAIP3, TNFRSF9, TNFSF10, TNFSF9, TRIB1, TRIM22, TSC22D3, VAMP7, VCPKMT, VEGFA, VGLL4, VMP1, YJEFN3, YRDC, ZC3H12A, ZC3H12C, ZFP36, ZFP36L1, ZNF174, ZNF217, ZNF280B, ZNF543, ZNF703
Column: 41598_2021_84472_MOESM6_ESM.xlsx-VennAnnot-Unnamed_7
Caption: expression between the Ctrl + EGF vs Ctrl − EGF condition (Supplementary Tables S4and **S5**)  Supplementary Table S5

Genes (260): ABCA12, ACKR3, ACTB, ADAMTS1, ADAMTS9, ADM, ADM5, ADRB2, AK5, AKAP13, AMOTL2, ANK3, ANKRD1, ARHGAP30, ATF3, B3GALT5, BAAT, BCL10, BHLHE40, BIRC3, BMP2, BTG2, C2orf15, CAVIN2, CCDC85B, CCL2, CCN1, CCN2, CD274, CD83, CDH4, CDKN1A, CEBPD, CHAC1, CISH, CLCF1, CLSTN2, CSF1, CSF2, CSRNP1, CTSS, CXCL1, CXCL16, CXCL2, CXCL8, CYP27B1, CYP4F11, DDIT3, DDIT4, DIRAS2, DLX2, DNAJB1, DOCK11, DPP4, DUSP1, DUSP2, DUSP4, DUSP5, DUSP6, DUSP8, EDN1, EEF1A1, EGR1, EGR2, EGR3, EIF4A1, ELF3, ENC1, EPHA1, EPHA2, ERAP2, ERRFI1, ETV1, F3, FAM156A, FARS2, FOS, FOSB, FOSL1, FOXA1, FUT1, G0S2, GADD45A, GADD45B, GAPDH, GASK1B, GBP1, GDF15, GDNF, GLDC, GPR3, GPR37, GTF2H2C, HBEGF, HDDC3, HDIP1, HES1, HEY1, HIVEP1, HMCN1, HMGA1, HSD17B14, HSPA12A, ICAM1, ID4, IER2, IER3, IER5, IER5L, IFNLR1, IL11, IL6, INHBA, INPP5D, IQCN, IRF1, IRF2BPL, ITPKB, ITPRIP, JAG1, JUN, JUNB, KLF10, KLF2, KLF4, KLF6, KRTAP2-3, KRTAP2-4, LIF, LOXL4, LSAMP, LTB, MAFF, MAP3K5, MAP3K9, MCL1, MDM2, MED12L, MEF2C, MEOX1, MIDN, MSS51, MTURN, MYADM, MYC, MYEOV, NALCN, NEDD9, NEFL, NFKBIA, NFKBIZ, NGF, NOCT, NOG, NPIPA9, NR4A1, NT5E, NTF3, NUAK2, OAS1, OBSCN, PAMR1, PAPLN, PAQR5, PARD6B, PATL2, PDGFB, PDZK1, PER1, PHLDA1, PIM1, PIM3, PLAU, PLK2, PLK3, PMAIP1, PPP1R15A, PPP1R15B, PPP1R3B, PRAME, PRR14L, PSMA2, PTGER4, PTGS2, PTHLH, RASD1, RASGRF2, RASSF6, RBP1, RELB, RGS3, RHOB, RND3, RNF43, RPL23A, RPLP1, RPS2, RRAD, RSKR, SAA1, SAT1, SCAND3, SERPINE1, SERTAD1, SERTAD2, SERTAD3, SGK1, SGPP2, SHISA2, SIPA1L2, SLC1A1, SLC25A25, SNAI2, SNX22, SNX32, SOCS3, SOWAHC, SOX17, SOX4, SOX9, SPRED3, SPRY2, SPRY4, SPTSSA, SRF, SRGN, STIMATE, STRA6, SULF2, SYNE1, TCIM, TET3, TGFA, THOC6, TLL1, TM4SF1, TNF, TNFAIP3, TNFRSF9, TNFSF10, TNFSF9, TRIB1, TRIM22, TSC22D3, VAMP7, VCPKMT, VEGFA, VGLL4, VMP1, YJEFN3, YRDC, ZC3H12A, ZC3H12C, ZFP36, ZFP36L1, ZNF174, ZNF217, ZNF280B, ZNF543, ZNF703
Column: 41598_2021_84472_MOESM6_ESM.xlsx-VennAnnot-Unnamed_8
Caption: expression between the Ctrl + EGF vs Ctrl − EGF condition (Supplementary Tables S4and **S5**)  Supplementary Table S5

Genes (503): ABCA12, ABHD1, ACER2, ACKR3, ACTB, ACY3, ADAMTS1, ADAMTS14, ADAMTS9, ADGRF3, ADM, ADM5, ADRB2, ADSS1, AGBL2, AK5, AKAP13, AMDHD1, AMOTL2, ANK3, ANKRD1, APOC1, APOE, APOL3, ARHGAP30, ARL5B, ASAH2, ATF3, B3GALT5, B3GNT3, BAAT, BCKDHA, BCL10, BHLHE40, BIRC3, BMP2, BOC, BST2, BTG2, C11orf71, C2orf15, C6orf163, C8G, CAMK2A, CAMKMT, CAVIN2, CCDC200, CCDC74B, CCDC85B, CCL2, CCN1, CCN2, CCNG2, CCNI2, CD14, CD274, CD83, CDC14A, CDH4, CDKN1A, CDON, CEBPD, CEL, CHAC1, CHAC2, CISH, CLCF1, CLEC18B, CLSTN2, CPEB3, CPT1B, CRTAC1, CSDC2, CSF1, CSF2, CSRNP1, CSRNP3, CTSS, CXCL1, CXCL12, CXCL16, CXCL2, CXCL3, CXCL8, CYP11A1, CYP27B1, CYP4F11, DCHS1, DCLK1, DDIT3, DDIT4, DDR2, DDT, DGKI, DHRS3, DIRAS2, DLX2, DNAJA4, DNAJB1, DOCK11, DORIP1, DPP4, DUSP1, DUSP2, DUSP4, DUSP5, DUSP6, DUSP8, EDN1, EEF1A1, EFCAB13, EFNA1, EGR1, EGR2, EGR3, EIF3C, EIF4A1, ELF3, ENC1, ENOX1, ENPEP, EPHA1, EPHA2, EPPK1, ERAP2, ERRFI1, ETFBKMT, ETV1, ETV7, F3, FAM156A, FAM24B, FAM86B1, FARS2, FGFBP1, FIBCD1, FKBP1B, FOLR1, FOS, FOSB, FOSL1, FOXA1, FRK, FRY, FUT1, FZD9, G0S2, GADD45A, GADD45B, GAPDH, GASK1B, GBP1, GBX2, GCNT3, GCNT4, GDF15, GDNF, GFPT2, GGN, GJB2, GLDC, GLS2, GLT8D2, GOLGA6L10, GOLGA8K, GPHRB, GPR132, GPR3, GPR37, GPRASP1, GRHL1, GRTP1, GTF2H2C, HBEGF, HDIP1, HECTD4, HERC6, HES1, HEY1, HGD, HIVEP1, HLA-DMB, HMCN1, HMGA1, HMGCLL1, HRCT1, HSD17B14, HSPA12A, HSPG2, HYAL3, ICAM1, ID3, ID4, IER2, IER3, IER5, IER5L, IFI44L, IFNAR2, IFNLR1, IGFBPL1, IL11, IL20RB, IL23A, IL4I1, IL6, IL7R, INHBA, INPP5D, IQCN, IRF1, IRF2BPL, ISM2, ITPKB, ITPRIP, JAG1, JMJD7-PLA2G4B, JUN, JUNB, KBTBD8, KCNC4, KCTD4, KDM7A, KIF4B, KL, KLF10, KLF2, KLF4, KLF6, KLHL35, KRT17, KRT34, KRTAP2-3, KRTAP2-4, LAG3, LGALS2, LHX4, LIF, LMTK1, LOC102724159, LOC102724428, LOC102724560, LOC102724594, LOC124900286, LOXL4, LRFN5, LRRC75A, LSAMP, LTB, LY75, LYSMD1, LYSMD2, MAF, MAFF, MAGED4, MAP2K6, MAP3K5, MAP3K9, MARK1, MCL1, MDM2, MED12L, MEF2C, MEOX1, MIDN, MMP19, MOSMO, MSS51, MTHFS, MTURN, MUC12, MXD1, MYADM, MYC, MYEOV, MYLIP, MYO3A, NALCN, NCKAP5, NDRG2, NEDD9, NEFL, NFKBIA, NFKBIZ, NGF, NKX3-1, NNAT, NOCT, NOG, NPFFR2, NPIPA7, NPIPA9, NPIPB4, NPPB, NR4A1, NT5E, NTF3, NUAK2, NUPR1, OAS1, OBSCN, ONECUT2, OSR2, PAM16, PAMR1, PAPLN, PAPPA, PAQR5, PARD6B, PATL2, PCDHGA9, PDE7B, PDGFB, PDZK1, PDZRN3, PER1, PET117, PEX7, PGBD2, PGCKA1, PHACTR1, PHLDA1, PI4K2B, PIGF, PIK3AP1, PIM1, PIM3, PLA2G4C, PLAU, PLCXD2, PLEKHB1, PLIN4, PLK2, PLK3, PLXDC2, PMAIP1, POLN, POMZP3, PPAN, PPARGC1A, PPP1R15A, PPP1R15B, PPP1R3B, PRAME, PRKG1, PRR14L, PSD2, PSG3, PSG5, PSMA2, PTCH1, PTGER4, PTGIS, PTGS2, PTHLH, PTPRH, PWP2, PYCARD, QRFPR, RAB3A, RASD1, RASGRF1, RASGRF2, RASSF6, RBP1, RCOR2, RELB, RGL4, RGS20, RGS3, RHBDL1, RHOB, RNASEL, RND3, RNF43, RPS2, RPS6KA2, RRAD, RSKR, S100A3, SAA1, SAT1, SCAND3, SELENOV, SEPTIN5, SERF1B, SERPINE1, SERPING1, SERTAD1, SERTAD2, SERTAD3, SFRP4, SGK1, SGPP2, SHISA2, SIPA1L2, SLC16A12, SLC16A6, SLC1A1, SLC25A25, SLC25A34, SLC29A3, SLC2A12, SLC35G2, SLC6A16, SMIM43, SMN1, SMN2, SNAI2, SNX22, SNX32, SOCS3, SOD3, SORBS1, SOWAHC, SOX17, SOX4, SOX9, SPDYE2, SPRED3, SPRY2, SPRY4, SPTSSA, SRF, SRGN, ST14, ST6GALNAC2, STC1, STEAP1, STIMATE, STRA6, SULF2, SYNE1, TAGLN3, TBC1D10C, TCHH, TCIM, TET3, TFR2, TGFA, THBD, THOC6, TLL1, TLR4, TM4SF1, TM4SF18, TMEM145, TMEM171, TMEM86A, TMEM86B, TMEM88, TMSB15A, TMSB15B, TNF, TNFAIP3, TNFRSF9, TNFSF10, TNFSF9, TRAF4, TRAPPC2B, TRIB1, TRIM22, TRIM47, TSC22D3, U2AF1, UBAP1L, VAMP7, VCAM1, VCPKMT, VEGFA, VGLL4, VMP1, VNN2, VSIG10L, VSTM5, VWCE, VWDE, VXN, XAF1, YJEFN3, YRDC, ZBTB20, ZC2HC1C, ZC3H12A, ZC3H12C, ZFP36, ZFP36L1, ZFP37, ZKSCAN2, ZMAT1, ZNF174, ZNF217, ZNF280B, ZNF468, ZNF486, ZNF543, ZNF57, ZNF571, ZNF703, ZNF805, ZNF845, ZNF93, ZSCAN31
Column: 41598_2021_84472_MOESM6_ESM.xlsx-VennAnnot-Unnamed_28
Caption: expression between the Ctrl + EGF vs Ctrl − EGF condition (Supplementary Tables S4and **S5**)  Supplementary Table S5

Genes (499): ABCA12, ABHD1, ACER2, ACKR3, ACTB, ACY3, ADAMTS1, ADAMTS14, ADAMTS9, ADGRF3, ADM, ADM5, ADRB2, ADSS1, AGBL2, AK5, AKAP13, AMDHD1, AMOTL2, ANK3, ANKRD1, APOC1, APOE, APOL3, ARHGAP30, ARL5B, ASAH2, ATF3, B3GALT5, B3GNT3, BAAT, BCKDHA, BCL10, BHLHE40, BIRC3, BMP2, BOC, BST2, BTG2, C11orf71, C2orf15, C6orf163, C8G, CAMK2A, CAMKMT, CAVIN2, CCDC200, CCDC74B, CCDC85B, CCL2, CCN1, CCN2, CCNG2, CCNI2, CD14, CD274, CD83, CDC14A, CDH4, CDKN1A, CDON, CEBPD, CEL, CHAC1, CHAC2, CISH, CLCF1, CLEC18B, CLSTN2, CPEB3, CPT1B, CRTAC1, CSDC2, CSF1, CSF2, CSRNP1, CSRNP3, CTAGE4, CTSS, CXCL1, CXCL12, CXCL16, CXCL2, CXCL3, CXCL8, CYP11A1, CYP27B1, CYP4F11, DCHS1, DCLK1, DDIT3, DDIT4, DDR2, DDT, DGKI, DHRS3, DIRAS2, DLX2, DNAJA4, DNAJB1, DOCK11, DORIP1, DPP4, DUSP1, DUSP2, DUSP4, DUSP5, DUSP6, DUSP8, EDN1, EEF1A1, EFCAB13, EFNA1, EGR1, EGR2, EGR3, EIF3C, EIF4A1, ELF3, ENC1, ENOX1, ENPEP, EPHA1, EPHA2, EPPK1, ERAP2, ERRFI1, ETFBKMT, ETV1, ETV7, F3, FAM156A, FAM24B, FAM86B1, FARS2, FGFBP1, FIBCD1, FKBP1B, FOLR1, FOS, FOSB, FOSL1, FOXA1, FRK, FRY, FUT1, FZD9, G0S2, GADD45A, GADD45B, GAPDH, GASK1B, GBP1, GBX2, GCNT3, GCNT4, GDF15, GDNF, GFPT2, GGN, GJB2, GLDC, GLS2, GLT8D2, GOLGA6L10, GOLGA8K, GPHRB, GPR132, GPR3, GPR37, GPRASP1, GRHL1, GRTP1, GTF2H2C, HBEGF, HDIP1, HECTD4, HERC6, HES1, HEY1, HGD, HIVEP1, HLA-DMB, HMCN1, HMGA1, HMGCLL1, HRCT1, HSD17B14, HSPA12A, HSPG2, HYAL3, ICAM1, ID3, ID4, IER2, IER3, IER5, IER5L, IFI44L, IFNAR2, IFNLR1, IGFBPL1, IL11, IL20RB, IL23A, IL4I1, IL6, IL7R, INHBA, INPP5D, IQCN, IRF1, IRF2BPL, ISM2, ITPKB, ITPRIP, JAG1, JMJD7-PLA2G4B, JUN, JUNB, KBTBD8, KCNC4, KCTD4, KDM7A, KIF4B, KL, KLF10, KLF2, KLF4, KLF6, KLHL35, KRT17, KRT34, KRTAP2-3, KRTAP2-4, LAG3, LGALS2, LHX4, LIF, LMTK1, LOC102724594, LOXL4, LRFN5, LRRC75A, LSAMP, LTB, LY75, LYSMD1, LYSMD2, MAF, MAFF, MAGED4, MAP2K6, MAP3K5, MAP3K9, MARK1, MCL1, MDM2, MED12L, MEF2C, MEOX1, MIDN, MMP19, MOSMO, MSS51, MTHFS, MTURN, MUC12, MXD1, MYADM, MYC, MYEOV, MYLIP, MYO3A, NALCN, NCKAP5, NDRG2, NEDD9, NEFL, NFKBIA, NFKBIZ, NGF, NKX3-1, NNAT, NOCT, NOG, NPFFR2, NPIPA7, NPIPA9, NPIPB4, NPPB, NR4A1, NT5E, NTF3, NUAK2, NUPR1, OAS1, OBSCN, ONECUT2, OSR2, PAM16, PAMR1, PAPLN, PAPPA, PAQR5, PARD6B, PATL2, PCDHGA9, PDE7B, PDGFB, PDZK1, PDZRN3, PER1, PET117, PEX7, PGBD2, PGCKA1, PHACTR1, PHLDA1, PI4K2B, PIGF, PIK3AP1, PIM1, PIM3, PLA2G4C, PLAU, PLCXD2, PLEKHB1, PLIN4, PLK2, PLK3, PLXDC2, PMAIP1, POLN, POMZP3, PPAN, PPARGC1A, PPP1R15A, PPP1R15B, PPP1R3B, PRAME, PRKG1, PRR14L, PSD2, PSG3, PSG5, PSMA2, PTCH1, PTGER4, PTGIS, PTGS2, PTHLH, PTPRH, PWP2, PYCARD, QRFPR, RAB3A, RASD1, RASGRF1, RASGRF2, RASSF6, RBP1, RCOR2, RELB, RGL4, RGS20, RGS3, RHBDL1, RHOB, RNASEL, RND3, RNF43, RPS2, RPS6KA2, RRAD, RSKR, S100A3, SAA1, SAT1, SCAND3, SELENOV, SERF1B, SERPINE1, SERPING1, SERTAD1, SERTAD2, SERTAD3, SFRP4, SGK1, SGPP2, SHISA2, SIPA1L2, SLC16A12, SLC16A6, SLC1A1, SLC25A25, SLC25A34, SLC29A3, SLC2A12, SLC35G2, SLC6A16, SMIM43, SMN1, SMN2, SNAI2, SNX22, SNX32, SOCS3, SOD3, SORBS1, SOWAHC, SOX17, SOX4, SOX9, SPDYE2, SPRED3, SPRY2, SPRY4, SPTSSA, SRF, SRGN, ST14, ST6GALNAC2, STC1, STEAP1, STIMATE, STRA6, SULF2, SYNE1, TAGLN3, TBC1D10C, TCHH, TCIM, TET3, TFR2, TGFA, THBD, THOC6, TLL1, TLR4, TM4SF1, TM4SF18, TMEM145, TMEM171, TMEM86A, TMEM86B, TMEM88, TMSB15A, TMSB15B, TNF, TNFAIP3, TNFRSF9, TNFSF10, TNFSF9, TRAF4, TRAPPC2B, TRIB1, TRIM22, TRIM47, TSC22D3, U2AF1, UBAP1L, VAMP7, VCAM1, VCPKMT, VEGFA, VGLL4, VMP1, VNN2, VSIG10L, VSTM5, VWCE, VWDE, VXN, XAF1, YJEFN3, YRDC, ZBTB20, ZC2HC1C, ZC3H12A, ZC3H12C, ZFP36, ZFP36L1, ZFP37, ZKSCAN2, ZMAT1, ZNF174, ZNF217, ZNF280B, ZNF468, ZNF486, ZNF543, ZNF57, ZNF571, ZNF703, ZNF805, ZNF845, ZNF93, ZSCAN31
Column: 41598_2021_84472_MOESM6_ESM.xlsx-VennAnnot-Unnamed_29
Caption: expression between the Ctrl + EGF vs Ctrl − EGF condition (Supplementary Tables S4and **S5**)  Supplementary Table S5

Genes (480): ABCA12, ABCC2, ACER2, ACKR3, ACTB, ACY3, ADAMTS1, ADAMTS14, ADGRF3, ADM, ADM5, ADRB2, ADSS1, AGBL2, AK5, AKAP13, AMDHD1, AMOTL2, ANK3, ANKRD1, APOC1, APOE, APOL3, ARHGAP30, ARHGAP44, ARHGEF4, ARL5B, ARMC2, ASAH2, ATF3, AVIL, B3GALT5, B3GNT3, BAAT, BCKDHA, BCL10, BDKRB2, BHLHE40, BIRC3, BMP2, BTG2, C11orf71, C22orf23, C2orf15, C6orf163, C8G, CACNA2D4, CALHM6, CAMKMT, CAVIN2, CCDC17, CCDC74B, CCDC85B, CCL2, CCN1, CCN2, CCNG2, CCNI2, CD14, CD274, CD83, CDH4, CDHR3, CDKN1A, CDON, CEBPD, CEL, CHAC1, CHST9, CISH, CLCF1, CLEC18B, CLSTN2, COL13A1, COL17A1, COL24A1, CPEB3, CPT1B, CRTAC1, CSF1, CSF2, CSRNP1, CSRNP3, CTSS, CXCL1, CXCL12, CXCL16, CXCL2, CXCL3, CXCL8, CYP1A1, CYP27B1, CYP4F11, DAAM2, DCLK1, DDIT3, DDIT4, DDR2, DHRS3, DIRAS2, DLX2, DNAAF3, DNAJA4, DNAJB1, DOCK11, DORIP1, DPP4, DUSP1, DUSP2, DUSP4, DUSP5, DUSP6, DUSP8, EDN1, EEF1A1, EFCAB13, EFNA1, EGR1, EGR2, EGR3, EIF4A1, ELF3, EML5, ENC1, ENOX1, ENPEP, EPHA1, EPHA2, ERAP2, ERRFI1, ETFBKMT, ETV1, ETV7, F3, FAM151B, FAM24B, FARS2, FGF11, FOS, FOSB, FOSL1, FOXA1, FRK, FUT1, G0S2, GADD45A, GADD45B, GALNT4, GALNT5, GAPDH, GASK1B, GBP1, GBX2, GCNT3, GCNT4, GDF15, GDNF, GFPT2, GGN, GJB2, GLDC, GLP2R, GLS2, GOLGA6L10, GPR17, GPR3, GPR37, GPRASP1, GRHL1, GRTP1, GTF2H2C, H2BC11, HBEGF, HDIP1, HECTD4, HERC6, HES1, HEY1, HIVEP1, HLA-DMB, HMCN1, HMGA1, HMGCLL1, HRCT1, HSD17B14, HSPA12A, ICAM1, ID3, ID4, IER2, IER3, IER5, IER5L, IFI44L, IFNAR2, IFNLR1, IGFBPL1, IL11, IL23A, IL6, IL7R, INHBA, INPP5D, IQCN, IRF1, IRF2BPL, ISL1, ISM2, ITPKB, ITPRIP, JAG1, JUN, JUNB, KBTBD8, KCNC4, KCTD4, KDM7A, KIF4B, KL, KLF10, KLF2, KLF4, KLF6, KLHL35, KRT17, KRTAP2-3, KRTAP2-4, LAG3, LCA5L, LGALS2, LHX4, LIF, LIX1, LMTK1, LOC102724159, LOC124900286, LOXL4, LRFN5, LRRC4C, LRRC75A, LSAMP, LTB, LYSMD1, LYSMD2, MAF, MAFF, MAP2K6, MAP3K5, MAP3K9, MCL1, MCMDC2, MDM2, MED12L, MEF2C, MEOX1, MESP2, MIDN, MSS51, MTURN, MUC12, MXD1, MYADM, MYC, MYEOV, MYO3A, NALCN, NDRG2, NECTIN4, NEDD9, NEFL, NFKBIA, NFKBIZ, NGF, NKX3-1, NNAT, NOCT, NOG, NOX4, NPFFR2, NPIPB4, NPPB, NR4A1, NRG4, NT5E, NTF3, NUAK2, NUPR1, NYAP2, OAS1, OBSCN, ONECUT2, OSR2, PAM16, PAMR1, PAPLN, PAQR5, PARD6B, PATL2, PCDH7, PCDHGA9, PDE7B, PDGFB, PDZK1, PDZRN3, PER1, PET117, PEX7, PGBD2, PHACTR1, PHLDA1, PIGF, PIK3AP1, PIM1, PIM3, PKHD1, PLA2G4C, PLAU, PLEKHB1, PLIN4, PLK2, PLK3, PLXDC2, PMAIP1, POLN, PPARGC1A, PPP1R15A, PPP1R15B, PPP1R3B, PRAME, PRKG1, PRR14L, PSD2, PSG3, PSG5, PSMA2, PTCH1, PTGER4, PTGIS, PTGS2, PTHLH, PTPRH, PYCARD, QRFPR, RAB3A, RASD1, RASGRF1, RASGRF2, RASGRP3, RBP1, RELB, RGL4, RGS20, RGS3, RHOB, RIC3, RINL, RIPOR3, RNASEL, RND3, RNF122, RNF43, RORA, RPS2, RPS6KA2, RRAD, RSKR, RSPH4A, S100A3, SAA1, SAA2, SAT1, SCAND3, SELENOV, SEPTIN5, SERPINE1, SERTAD1, SERTAD2, SERTAD3, SFRP4, SGK1, SGPP2, SHISA2, SIPA1L2, SLC16A6, SLC1A1, SLC25A25, SLC25A34, SLC35G2, SMIM43, SNAI2, SNX22, SNX32, SOCS3, SOD3, SORBS1, SOWAHC, SOX17, SOX4, SOX9, SPDYE2, SPRED3, SPRY2, SPRY4, SRF, SRGN, ST14, STEAP1, STIMATE, STRA6, SULF2, TAGLN3, TBC1D10C, TCHH, TCIM, TET3, TFR2, TGFA, THBD, THOC6, TLL1, TM4SF1, TM6SF1, TM6SF2, TMEM145, TMEM171, TMEM182, TMEM86A, TMEM86B, TMPRSS9, TMSB15A, TNF, TNFAIP3, TNFRSF9, TNFSF10, TNFSF9, TRAF4, TRAPPC2B, TRIB1, TRIM22, TRIM55, TSC22D3, UBAP1L, VAMP7, VCAM1, VCPKMT, VEGFA, VGLL4, VMP1, VNN2, VSIG10L, VWCE, VWDE, XAF1, YJEFN3, YRDC, ZC2HC1C, ZC3H12A, ZC3H12C, ZFP36, ZFP36L1, ZFP37, ZKSCAN2, ZMAT1, ZNF174, ZNF217, ZNF23, ZNF280B, ZNF30, ZNF385B, ZNF391, ZNF433, ZNF468, ZNF543, ZNF578, ZNF670, ZNF703, ZNF724, ZNF845, ZNF93, ZSCAN31
Column: 41598_2021_84472_MOESM6_ESM.xlsx-VennAnnot-Unnamed_49
Caption: expression between the Ctrl + EGF vs Ctrl − EGF condition (Supplementary Tables S4and **S5**)  Supplementary Table S5

Genes (478): ABCA12, ABCC2, ACER2, ACKR3, ACTB, ACY3, ADAMTS1, ADAMTS14, ADGRF3, ADM, ADM5, ADRB2, ADSS1, AGBL2, AK5, AKAP13, AMDHD1, AMOTL2, ANK3, ANKRD1, APOC1, APOE, APOL3, ARHGAP30, ARHGAP44, ARHGEF4, ARL5B, ARMC2, ASAH2, ATF3, AVIL, B3GALT5, B3GNT3, BAAT, BCKDHA, BCL10, BDKRB2, BHLHE40, BIRC3, BMP2, BTG2, C11orf71, C22orf23, C2orf15, C6orf163, C8G, CACNA2D4, CALHM6, CAMKMT, CAVIN2, CCDC17, CCDC74B, CCDC85B, CCL2, CCN1, CCN2, CCNG2, CCNI2, CD14, CD274, CD83, CDH4, CDHR3, CDKN1A, CDON, CEBPD, CEL, CHAC1, CHST9, CISH, CLCF1, CLEC18B, CLSTN2, COL13A1, COL17A1, COL24A1, CPEB3, CPT1B, CRTAC1, CSF1, CSF2, CSRNP1, CSRNP3, CTAGE4, CTSS, CXCL1, CXCL12, CXCL16, CXCL2, CXCL3, CXCL8, CYP1A1, CYP27B1, CYP4F11, DAAM2, DCLK1, DDIT3, DDIT4, DDR2, DHRS3, DIRAS2, DLX2, DNAAF3, DNAJA4, DNAJB1, DOCK11, DORIP1, DPP4, DUSP1, DUSP2, DUSP4, DUSP5, DUSP6, DUSP8, EDN1, EEF1A1, EFCAB13, EFNA1, EGR1, EGR2, EGR3, EIF4A1, ELF3, EML5, ENC1, ENOX1, ENPEP, EPHA1, EPHA2, ERAP2, ERRFI1, ETFBKMT, ETV1, ETV7, F3, FAM151B, FAM24B, FARS2, FGF11, FOS, FOSB, FOSL1, FOXA1, FRK, FUT1, G0S2, GADD45A, GADD45B, GALNT4, GALNT5, GAPDH, GASK1B, GBP1, GBX2, GCNT3, GCNT4, GDF15, GDNF, GFPT2, GGN, GJB2, GLDC, GLP2R, GLS2, GOLGA6L10, GPR17, GPR3, GPR37, GPRASP1, GRHL1, GRTP1, GTF2H2C, H2BC11, HBEGF, HDIP1, HECTD4, HERC6, HES1, HEY1, HIVEP1, HLA-DMB, HMCN1, HMGA1, HMGCLL1, HRCT1, HSD17B14, HSPA12A, ICAM1, ID3, ID4, IER2, IER3, IER5, IER5L, IFI44L, IFNAR2, IFNLR1, IGFBPL1, IL11, IL23A, IL6, IL7R, INHBA, INPP5D, IQCN, IRF1, IRF2BPL, ISL1, ISM2, ITPKB, ITPRIP, JAG1, JUN, JUNB, KBTBD8, KCNC4, KCTD4, KDM7A, KIF4B, KL, KLF10, KLF2, KLF4, KLF6, KLHL35, KRT17, KRTAP2-3, KRTAP2-4, LAG3, LCA5L, LGALS2, LHX4, LIF, LIX1, LMTK1, LOXL4, LRFN5, LRRC4C, LRRC75A, LSAMP, LTB, LYSMD1, LYSMD2, MAF, MAFF, MAP2K6, MAP3K5, MAP3K9, MCL1, MCMDC2, MDM2, MED12L, MEF2C, MEOX1, MESP2, MIDN, MSS51, MTURN, MUC12, MXD1, MYADM, MYC, MYEOV, MYO3A, NALCN, NDRG2, NECTIN4, NEDD9, NEFL, NFKBIA, NFKBIZ, NGF, NKX3-1, NNAT, NOCT, NOG, NOX4, NPFFR2, NPIPB4, NPPB, NR4A1, NRG4, NT5E, NTF3, NUAK2, NUPR1, NYAP2, OAS1, OBSCN, ONECUT2, OSR2, PAM16, PAMR1, PAPLN, PAQR5, PARD6B, PATL2, PCDH7, PCDHGA9, PDE7B, PDGFB, PDZK1, PDZRN3, PER1, PET117, PEX7, PGBD2, PHACTR1, PHLDA1, PIGF, PIK3AP1, PIM1, PIM3, PKHD1, PLA2G4C, PLAU, PLEKHB1, PLIN4, PLK2, PLK3, PLXDC2, PMAIP1, POLN, PPARGC1A, PPP1R15A, PPP1R15B, PPP1R3B, PRAME, PRKG1, PRR14L, PSD2, PSG3, PSG5, PSMA2, PTCH1, PTGER4, PTGIS, PTGS2, PTHLH, PTPRH, PYCARD, QRFPR, RAB3A, RASD1, RASGRF1, RASGRF2, RASGRP3, RBP1, RELB, RGL4, RGS20, RGS3, RHOB, RIC3, RINL, RIPOR3, RNASEL, RND3, RNF122, RNF43, RORA, RPS2, RPS6KA2, RRAD, RSKR, RSPH4A, S100A3, SAA1, SAA2, SAT1, SCAND3, SELENOV, SERPINE1, SERTAD1, SERTAD2, SERTAD3, SFRP4, SGK1, SGPP2, SHISA2, SIPA1L2, SLC16A6, SLC1A1, SLC25A25, SLC25A34, SLC35G2, SMIM43, SNAI2, SNX22, SNX32, SOCS3, SOD3, SORBS1, SOWAHC, SOX17, SOX4, SOX9, SPDYE2, SPRED3, SPRY2, SPRY4, SRF, SRGN, ST14, STEAP1, STIMATE, STRA6, SULF2, TAGLN3, TBC1D10C, TCHH, TCIM, TET3, TFR2, TGFA, THBD, THOC6, TLL1, TM4SF1, TM6SF1, TM6SF2, TMEM145, TMEM171, TMEM182, TMEM86A, TMEM86B, TMPRSS9, TMSB15A, TNF, TNFAIP3, TNFRSF9, TNFSF10, TNFSF9, TRAF4, TRAPPC2B, TRIB1, TRIM22, TRIM55, TSC22D3, UBAP1L, VAMP7, VCAM1, VCPKMT, VEGFA, VGLL4, VMP1, VNN2, VSIG10L, VWCE, VWDE, XAF1, YJEFN3, YRDC, ZC2HC1C, ZC3H12A, ZC3H12C, ZFP36, ZFP36L1, ZFP37, ZKSCAN2, ZMAT1, ZNF174, ZNF217, ZNF23, ZNF280B, ZNF30, ZNF385B, ZNF391, ZNF433, ZNF468, ZNF543, ZNF578, ZNF670, ZNF703, ZNF724, ZNF845, ZNF93, ZSCAN31
Column: 41598_2021_84472_MOESM6_ESM.xlsx-VennAnnot-Unnamed_50
Caption: expression between the Ctrl + EGF vs Ctrl − EGF condition (Supplementary Tables S4and **S5**)  Supplementary Table S5

Genes (44): ATF3, C2orf15, CCN2, CSF2, CXCL1, CXCL2, CXCL8, DUSP1, DUSP2, DUSP5, DUSP6, EDN1, EGR1, EGR2, EGR3, FAM156A, FOS, FOSB, GDF15, HES1, HEY1, HSD17B14, IER2, IER3, IL11, IL6, JUN, JUNB, KLF2, KLF6, KRTAP2-4, NFKBIZ, NPIPA9, NR4A1, PATL2, PTGS2, RASD1, RHOB, SGK1, SNX32, TCIM, TNF, VAMP7, ZFP36
Column: 41598_2021_84472_MOESM5_ESM.xlsx-P50_Ctrlplus_EGF_vs_Ctrlmoins_E-Unnamed_2
Caption: in expression between the Ctrl + EGF vs Ctrl − EGF condition (Supplementary Tables **S4**)  Supplementary Table S4

Genes (26): ANLN, ATAD3A, BAG2, CCT3, CCT7, CCT8, CKAP4, CNN3, CSDE1, DDX6, GPX4, HMGA1, HSPD1, INTS11, INTS9, LACTB, LGALS3BP, MCM3, MCM5, RPL27A, TCP1, TOP1, TRIM28, TXNDC5, WDR73, ZNF207
Column: 41598_2021_84472_MOESM2_ESM.xlsx-27_UnSync_Sync-Unnamed_1
Caption: a conditionally immortalised human podocyte cell line stably expressing GFP-WDR73 full length (Supplementary Fig. **S1**)  Supplementary Table S1

Paper: PMC7940485
